Gene lists read by software from the paper's tables and supplementary files (Rummagene). Names were converted to human gene symbols, whatever the organism studied; row order is not kept.

Genes (6): C6, C5, C7, C4A, C2, C3
Column: v1.xml-Table_4-Item

Paper: PMC13584854
